Paper: PMC4929804
Gene lists read by software from the paper's tables and supplementary files (Rummagene). Names were converted to human gene symbols, whatever the organism studied; row order is not kept.

Column: CCR3-4-675.nxml--Gene
Caption: Table **1**  Affected genes in our patient, that is, the genes in the deletions and duplications of our patient in chromosomal bands 10p15.5‐p15.1, 3p26.3‐p26.2, and 6q22ZMYND11IDI1ADARB2CHL1CRBNCNTN6CNTN4DIP2CPLNKLF6AKR1C2AKR1C3AKR1E2IL5RALRRN1SUMF1
Genes (16): ADARB2, AKR1C2, AKR1C3, AKR1E2, CHL1, CNTN4, CNTN6, CRBN, DIP2C, IDI1, IL5RA, KLF6, LRRN1, PLN, SUMF1, ZMYND11
